Gene lists read by software from the paper's tables and supplementary files (Rummagene). Names were converted to human gene symbols, whatever the organism studied; row order is not kept.

Genes (83): CYB5R3 TUBB1 ALDOA A2M IGF2R GNB1 CTSD CFP GGH AP2A2 C2 APOA2 FABP5 RHOA CETP ERP44 DBNL ANG ACTN1 IGFBP5 HRG ARF1 CADM1 APOE KRT31 PF4 APCS APOH FGB APOA1 ORM2 MPO FCN3 ILK CFD HSPG2 CDH1 TPM1 PROS1 ENG TGFB1 HSPA8 IGF1 SOD1 LGALS1 CPNE3 GNB2 PPBP MMRN1 TF FN1 APOL1 ALB PLXNB1 AP2A1 C3 APP ELANE ACTA1 CLU FCGR3B FLNA HLA-C A1BG HSP90AA1 HBB APOB CST3 F2 ATP2A2 CDH5 HP CAMP ISLR MADCAM1 SPP2 AHSG IGF2 COLEC11 PRDX6 NPC2 CANX CAP1
Column: aging-14-204278-s003.docx-1-node1
Caption: immune diseases, substance dependence, and cancers (ko05322, ko05034, ko05202; module turquoise; Figure 3B and **Supplementary Table 4**)

Genes (86): PF4 LRP1 FKBP1A UNC13D SERPINF2 KRT6A P4HB HLA-B PLTP CETP SELL ITIH2 VNN1 HSPG2 OSCAR FERMT3 F13A1 APOL1 SERPIND1 MMRN1 IGFALS APOB CFHR4 VCAN TUBB LTA4H HBE1 FGG CCL5 UBC RHOA TPM3 VCL GPLD1 ITM2B UBB ERP44 IGF2 IGF1 TTR ACTB ORM2 HP LILRB5 SERPINA10 GP1BA MASP1 VWF PROC PON1 MPO GNB4 RAC1 PLG PPP2R1A IGLL1 NPC2 FGB TGFB1 CST3 FN1 LGALS3BP PRDX6 THBS1 SERPINC1 GGH TIMP2 GDI2 TUBB4B HBB TMSB4X TFRC ITGA2B FGA TF NHERF1 PPBP QSOX1 PRTN3 CAPNS1 LCN2 FCN3 ATP2A3 IGF2R SOD3 RNH1
Column: aging-14-204278-s003.docx-1-node2
Caption: immune diseases, substance dependence, and cancers (ko05322, ko05034, ko05202; module turquoise; Figure 3B and **Supplementary Table 4**)

Paper: PMC9512505
